Gene lists read by software from the paper's tables and supplementary files (Rummagene). Names were converted to human gene symbols, whatever the organism studied; row order is not kept.

Genes (7): COL9A1, COL11A1, MMP9, SOX5, MMP13, COL2A1, SOX9
Column: table1.docx-0-Genes
Caption: Click here for additional data file

Paper: PMC8076797
